Paper: PMC6584939
Source: Rummagene, which extracts columns of genes from supplementary tables. Genes are given as human symbols even where the study used another organism, and not in the table's order.

Column: jcav10p2836.nxml--Targeted_gene
Caption: function as a tumor suppressor in gastric cancer, bladder cancer, esophageal squamous cell (Table **1**)  The dysregulated miR-27a and its targets in various cancersMET, EGFRFOXO1Li et al(35)PHBDeng et al(13)Lin et al(42)EGFRFBXW7SGPP1,Smad2TColangelo et al(19)B4GALT3YAP1Thejaswini Venkatesh et al(33)SPRY2Li et al(18)Zhou et al(70)P21ZBTB10SEMA6ACBFA2T3Fbxw7MXI1KRASJennifer A. Young et al(55)SLC7A11
Genes (13): B4GALT3, CBFA2T3, EGFR, FBXW7, FOXO1, KRAS, MXI1, PHB1, SEMA6A, SLC7A11, SPRY2, YAP1, ZBTB10
